Paper: PMC9437453
Source: Rummagene, which extracts columns of genes from supplementary tables. Genes are given as human symbols even where the study used another organism, and not in the table's order.

Column: Table1.DOCX-1-Gene_Symbol
Caption: Click here for additional data file
Genes (6): CNOT11, CTSZ, F2RL2, KRT31, NPAP1, SDC3
